Paper: PMC12861097
Source: Rummagene, which extracts columns of genes from supplementary tables. Genes are given as human symbols even where the study used another organism, and not in the table's order.

Column: CAS-117-325-s001.docx-0-Gene_name
Genes (30): APOL2, APOL3, APOL4, APOL6, BATF2, BIRC3, CCL2, CCL8, CD274, CIITA, CORO1A, ETV7, GBP1, GBP4, GBP5, ICAM1, IDO1, IL15RA, IL6, IRF1, KCTD14, LIF, LRRTM2, NEDD9, NLRC5, NUP210, PDK3, TAP1, WARS1, XIRP1
